Paper: PMC11700580
Gene lists read by software from the paper's tables and supplementary files (Rummagene). Names were converted to human gene symbols, whatever the organism studied; row order is not kept.

Column: table_s1-4_v18_jan-2024_zjae175.xlsx-Table_S1_candidate_gene_list-Table_S1_Candidate_genes_associated_with_known_monogenenic_bone_disorders
Genes (31): ALPL, BMP1, CLCN7, COL1A1, COL1A2, CREB3L1, CRTAP, CTSK, DKK1, FKBP10, LRP5, MBTPS2, OSTM1, P4HB, PHEX, PLEKHM1, PLOD2, PLS3, SEC24D, SERPINF1, SERPINH1, SGMS2, SNX10, SP7, SPARC, TAPT1, TCIRG1, TMEM38B, TNFSF11, WNT1, WNT3A

Column: table_s1-4_v18_jan-2024_zjae175.xlsx-Table_S2_variant_list-Unnamed_7
Genes (60): ABL2, ACAP3, ADAMTS18, ADGRF3, AFDN, APC, ARHGAP11A, ASXL3, BAIAP2, BORA, BTN2A2, CATSPER1, CCDC93, COL9A3, CXCL1, DOCK2, DRC1, ECSIT, EOMES, F5, FREM1, GPR83, HEATR1, ITPR1, ITPR3, KBTBD13, KLHDC4, LAMA2, LIPJ, LOXL4, METTL8, MYO3B, NARF, OR1D2, OR4X2, PCF11, PKHD1L1, POLR1C, PREP, RAB40B, RAB6C, RHAG, RIMBP3, RNF213, ROBO3, SCN4A, SEMA6A, SLC12A2, SLC7A13, SPCS2, SUSD5, SYNE2, TDP2, TDRD6, TMEM138, TRIL, URB1, VIPR1, ZFPM1, ZRANB3

Column: table_s1-4_v18_jan-2024_zjae175.xlsx-Table_S3_gene_annotation-Unnamed_1
Genes (61): ABL2, ACAP3, ADAMTS18, ADGRF3, AFDN, APC, ARHGAP11A, ASXL3, BAIAP2, BORA, BTN2A2, CATSPER1, CCDC93, COL9A3, CXCL1, DOCK2, DRC1, ECSIT, EOMES, F5, FREM1, GPR83, HEATR1, ITPR1, ITPR3, KBTBD13, KLHDC4, LAMA2, LIPJ, LOXL4, METTL8, MYO3B, NARF, OR1D2, OR4X2, PCDHA1, PCF11, PKHD1L1, POLR1C, PREP, RAB40B, RAB6C, RHAG, RIMBP3, RNF213, ROBO3, SCN4A, SEMA6A, SLC12A2, SLC7A13, SPCS2, SUSD5, SYNE2, TDP2, TDRD6, TMEM138, TRIL, URB1, VIPR1, ZFPM1, ZRANB3

Column: table_s1-4_v18_jan-2024_zjae175.xlsx-Table_S4_primers-Table_S5_Oligonucleotides_used_for_quantification_of_gene_expression
Genes (25): COL13A1, COL14A1, COL15A1, COL16A1, COL17A1, COL1A1, COL1A2, COL4A1, COL5A1, COL6A1, COL6A2, COL6A3, COL7A1, ELN, LOXL1, LOXL2, LOXL3, MMP1, MMP10, MMP2, MMP3, TIMP1, TIMP2, TIMP3, TIMP4
